Paper: PMC6441108
Source: Rummagene, which extracts columns of genes from supplementary tables. Genes are given as human symbols even where the study used another organism, and not in the table's order.

Column: 41467_2019_9309_MOESM4_ESM.xlsx-List_genes_upregulated-Unnamed_12
Caption: insights into how EZH2 inhibition affects CC-ICs, we performed RNA-seq to compare control and UNC**1**  Supplementary Data 1
Genes (300): SERINC2, HSPB1, COMT, AGPAT2, CHPF2, PPARD, BOK, ATAD3A, ELOF1, ENTPD2, ONECUT3, RPL35, GSTP1, VWA1, PHLDA3, PRDX5, RRP1, TRMT61A, ABHD17A, SREBF1, ARFGAP1, HPDL, IGSF9, FGFR4, IMPDH1, CEP170B, SCAND1, PGGHG, SDF4, PLIN4, DGAT1, SLC2A6, PLXND1, RABAC1, MAP3K11, DPP7, KRT19, TTLL12, RAP1GAP, ZBTB42, H2AJ, CHAC1, RHOT2, RGS14, CYB5R3, ARHGEF16, SECTM1, PIGQ, GPAA1, ARHGDIA, MMP15, AGRN, HDHD3, TRIM28, FBXW5, ZNHIT2, FSCN1, NHERF2, ACADS, GPRC5C, NUDT8, SH3GL1, AURKAIP1, TMEM54, NKD2, POMGNT2, GAA, LGALS3BP, CDX2, SFN, NUCB1, RUSF1, NOC2L, CENPB, VARS1, CAMSAP3, G6PC3, TSSC4, PLXNA1, RPLP2, TMEM259, WDR13, CST3, FAM174C, NTSR1, CCDC85B, HEY1, CASKIN2, GFUS, CDKN1A, REEP6, PHETA1, GRINA, PHLDA2, SCRIB, LSR, FUOM, ZDHHC8, MISP, METRN, CTAG2, UNC5B, POR, CLDN23, SLC9A3, SLC10A3, FIBCD1, SLC45A4, THEM6, HS1BP3, EPHB6, LY6E, ALDOA, CPSF1, CKB, GNB2, PITPNM1, SEPTIN9, FURIN, RPLP1, NCLN, GPX1, GADD45GIP1, LTBP4, ALKBH7, TMEM184A, TMUB1, B3GAT3, EPN1, KCNF1, TMEM161A, SPNS2, MRPL28, OPLAH, CACFD1, TNFRSF14, RNF126, SDC3, LCN2, NAPRT, EDF1, PGAP6, HELZ2, CDC42EP1, CITED4, ABHD12, SLC17A9, CDK18, UNC93B1, CYC1, SLC25A1, GJB1, ZNF598, ZDHHC12, PODXL2, CLDN3, FCGBP, SLC25A39, DBN1, PTGES2, NPDC1, H2AC25, PWWP2B, DUS1L, FGFBP1, INPP5J, HID1, OAF, C2CD4C, SCAF1, IGSF8, AOC1, FAM3A, ECE1, MCRIP2, LAMTOR4, NOP53, ATP5F1D, EXOSC4, FKBP8, RLBP1, SCARB1, POLRMT, DPM3, VPS28, IHH, PFKL, ENGASE, METRNL, GDF15, FAAP100, CRTAC1, IGFBP2, HSF1, ITGA3, PTDSS2, OGFR, COMTD1, TRIM47, PLXNB2, UAP1L1, PLEC, RNH1, MCRIP1, YIF1B, TMEM151A, SLC67A1, ENTPD6, GRN, MROH6, CDHR5, TSPO, NSMF, LMF2, LARGE2, CCDC86, APRT, ANO9, FLNA, SEMA3G, DEGS2, VSIR, ABCA2, TPPP3, ADAMTSL4, CLUH, COL6A1, CLPTM1, DVL1, GRK2, SLC39A4, GNA11, SLC7A5, ARID5A, TMEM129, PRMT2IP, BBLN, LYPLA2, CHPF, SMPD1, BTBD2, RNPEPL1, CIC, CCDC124, WBP2, MSLN, ECM1, MRPL41, BSG, PYCR3, ST6GALNAC4, SF3B5, ISG15, SLC52A2, MXD4, PAXX, PPP1R1B, PRSS8, AGTRAP, PRSS33, PKP3, INF2, FASN, BCAR1, ABHD16B, TTYH3, PRKCSH, KCNJ11, CCL20, CPTP, SSTR5, TSKU, RPL29, SLC25A22, ORAI1, MVD, STMN3, FSTL3, MAPK15, UBALD1, ADM2, RHPN1, SLC39A13, ACTN4, MAFK, WFS1, EHD1, DHCR7, METTL26, SCAMP4, TIMP1, RASSF7, SSNA1, SLC33A2, GPC1, ADISSP, G6PD, PPDPF, SLC38A10, CRIP2

Column: 41467_2019_9309_MOESM4_ESM.xlsx-List_genes_downregulated-Gene_name
Caption: insights into how EZH2 inhibition affects CC-ICs, we performed RNA-seq to compare control and UNC**1**  Supplementary Data 1
Genes (48): STT3B, ADAM9, RAD51AP1, TOP2A, EREG, CMPK1, SUZ12, ZNF92, MAD2L1, GMFB, TSEN15, KNL1, RCN2, HELLS, PTBP3, CD2AP, MIS18BP1, TNPO1, ZNF267, ASPM, DNAJB14, NUSAP1, NAA50, ZNF680, LBR, ARL5B, LYPLA1, PPP1R2, ARMC1, TCEA1, NAA30, SUB1, H2AZ1, HPRT1, BUB3, MARCKS, SPOPL, SRP9, DEK, KIF11, PHF6, CDK1, KIAA1586, TBL1XR1, ECT2, TWF1, UBE2D1, GGH
